Paper: PMC4362840
Source: Rummagene, which extracts columns of genes from supplementary tables. Genes are given as human symbols even where the study used another organism, and not in the table's order.

Column: 12986_2015_Article_3.nxml--Unnamed_0
Caption: that were differentially regulated in the MKR compared to WT mice (Figure 5, Table **7**)  Gene expression data for fatty acid oxidation pathway genes in adipose from CL-316,243 treated MKR vs vehicle treated MKR miceSLC27A1ACSL4CPT2ACADMACADLHSD17B8ACADVLEHHADHECHS1HADHAHADHBHSD17B10
Genes (13): ACOX1, ALDH2, CPT1A, ACSL5, ALDH1A1, ALDH3A2, ALDH7A1, IVD, SLC27A4, ADH5, ACOX3, CYP2E1, ALDH1A2

Column: 12986_2015_Article_3.nxml--Unnamed_2
Genes (12): ACSBG2, ACSL1, ACSBG1, ACAA1, SDS, ACAT1, ADHFE1, ACSL6, DCXR, HSD17B4, SLC27A5, SLC27A6

Column: 12986_2015_Article_3.nxml--Unnamed_4
Genes (12): HSD17B10, HADHA, ACSL4, SLC27A1, ECHS1, EHHADH, ACADM, CPT2, HADHB, ACADVL, ACADL, HSD17B8
